Gene lists read by software from the paper's tables and supplementary files (Rummagene). Names were converted to human gene symbols, whatever the organism studied; row order is not kept.

Genes (2049): COPS2, POGK, POLR1B, RHOBTB3, RFC1, UBE2O, PLXNA1, HSDL1, KLHL14, SMAD7, TMEM248, GRAMD1C, SLC25A29, DYM, PEX26, STAG3, KDM2A, PEDS1, HDAC7, SQSTM1, ADGRF5, JMJD6, ARMC9, AFAP1L1, ANKRD16, ESRRA, DMXL1, COX6A1, PBDC1, BARHL2, RAB3D, MRPL17, PTCH1, NAA50, POMT2, PRKCSH, ZMIZ2, GALNTL5, SGPP2, TSC2, CCDC120, NUP133, C1QL2, POFUT3, TCF7L1, PKN3, GALNT12, MFSD1, EMC1, SCLY, PRMT2, USP10, MBNL1, CD36, ZDHHC9, ACACB, MUC15, MAP4K1, ARSA, SH2D3C, KCTD19, TMEM94, PTPRE, SLC6A7, LMTK2, FOXO4, CYBC1, DCLRE1B, PLOD1, ATG14, ACTR1A, KHNYN, MRPL27, MED1, CERCAM, STRIP1, COMMD8, TIPIN, SPR, DDX11, TRIM35, PON2, GNL2, LAMC1, SLC9A8, ZNF800, VTI1A, FLT4, TSEN15, ABTB2, NCDN, FRMPD1, RAB12, DCP1A, KLC2, EIF4A1, HSF2BP, PKNOX1, DGCR8, GANAB, LMX1A, CYB561D1, ENY2, GCDH, MAML1, ATL1, CDC37L1, NINL, MYH10, CHTF18, CTCF, KTN1, PRAF2, PP2D1, ATG101, RAB29, EFR3B, HGSNAT, DDHD2, PPP1R3F, MXD1, SV2B, LMO4, TWF2, NAT9, SLC35G1, OPN3, HNRNPK, CHURC1, CAV2, SMIM19, ANP32E, EMC3, LMAN2, FAF2, VWA8, MED20, NCOA5, UBE2L6, SLC15A4, ZNF318, MYBL2, SLC5A10, FKBP15, MMP24, CFAP298, IMMT, FPGS, LASP1, CTSS, EDEM2, USP4, FRMD6, NMT1, TRIO, RALGAPA2, PUDP, TEX26, POMK, SEMA4C, UBXN2B, LRIG2, ZNF425, GRAMD4, IFT38, JAM3, MFSD2A, INPP5A, RUNX1T1, GREB1, SOS1, GTF3C3, EML4, RALB, ZNF517, AGO4, ZNF346, ATP6V0A2, SMC5, NR4A3, SF3A3, PHF24, MTPN, USP39, MYO5C, NQO1, CHMP1A, HMG20A, LYPD3, CASP3, PDCD6IP, ZNF470, MRAS, ZC3H4, CD82, C2CD2L, CTSK, DCLK2, PLPP1, FOSL2, FYRD1, MARK4, C1orf162, RLF, CEMIP2, LIPG, SLC35F2, AP2M1, YARS1, CROT, GDF10, CPNE5, NFYB, FAM107A, ORAI2, MRTFB, METTL1, DCLK1, RXRB, MMP16, NRN1L, SLC9A5, SYT13, RAD23A, ACSF3, SPMIP2, IPO9, SESN1, USP3, CCDC39, PCDH15, PHYKPL, NPC1L1, STK10, SH2D4A, TNFAIP3, CCDC24, SALL4, PDHX, DHX34, FAM186B, AKAP19, SPIRE2, KIAA0232, CXorf38, BBS4, NOM1, ETV6, CCDC9B, ZNF454, SNAP25, MAPK11, RBBP4, MRPL37, SLC25A31, COMMD9, PRAME, AZIN2, MYL9, SPPL3, CSF2RB, OSBPL8, PHYHIP, IFTAP, AAGAB, DNAJB2, TMEM190, P3H3, ZNF397, CC2D1A, ATP11B, CCNJL, XPNPEP3, EEIG1, KDM1B, AGPAT1, MAVS, MAP2K1, SPSB1, MAML2, PCGF3, ELOVL2, ZFR2, SLC12A7, IST1, RFLNB, G3BP2, SYDE1, RAB35, DNAL4, ANK2, CCND3, TMEM43, UBE3C, AHCYL2, POLR2C, NUCLEOLIN, TCP11L1, CRISP2, PIWIL1, SLC4A2, CHMP4B, STARD13, QTRT2, FBXO25, ATF2, ZER1, PIGB, SMYD1, CCDC192, ATRNL1, SLC1A6, ZBTB25, PAQR3, DOCK4, UBTD2, ZFPM2, DHCR7, STK25, EIF5, ERLIN1, MRPL47, PRDM4, SSBP2, CHN2, KLHL42, USP33, FBXL5, MRE11, P4HB, SLC33A1, RFX4, TNFAIP1, HPS3, SPATA21, RNASEL, AHI1, ANKRD37, SEC31B, TRIM2, UGCG, DHX35, IKZF3, PRR5L, ABHD16A, KIF24, R3HCC1L, TRIP10, GMPPA, ZSWIM7, RNF44, LZTR1, TRAF3IP2, CBR4, PTPN9, LONP2, PTK7, CAND2, ANKRD50, VSNL1, IFI6, PPP1R16B, FUZ, AP5S1, CCDC88B, PDGFD, KIF18B, DCAKD, RAF1, DAGLB, PLAA, ITGAL, CRELD1, UQCC1, RASSF2, SACM1L, CSRNP1, PDE12, WDTC1, ALKBH3, TGM5, ULK4, MLXIP, PPIB, SERHL2, TAF5, ARRDC1, RNF111, BICC1, UGT8, B4GALT2, ENPP1, ADCY3, DNAJC10, AK3, LMO2, PLA2G4A, NMNAT2, ITPR2, PM20D2, ABT1, ESYT2, YTHDC1, DEDD, CFAP57, GNB2, TXLNA, ECM1, TARS3, COG7, DRAP1, ECE1, PLBD1, SYNC, LCA5, ATP2B4, CSMD1, BFSP2, CUL2, CDR2L, USP35, LONP1, DLG3, SPOPL, PRDM10, SLC25A46, CTSO, ASXL3, JMY, BRINP1, GPAT2, FRYL, CRLS1, MYT1, THRB, BIRC2, DRD2, MRPL32, VNN1, PRMT3, FAM120C, SNAPC2, DCUN1D5, NR4A2, ELF2, TRNT1, RNASEH2A, PPP2CA, NF2, GAREM1, DERL2, RWDD2A, ZBTB14, ARID5A, TRMT10A, STK4, SPAG4, TMEM132B, USH1G, KDM1A, RMND5A, SLC30A6, ELP1, GMFB, HIP1R, DNAAF9, ATP10D, SLC6A5, PRXL2A, CBFA2T2, GPD1L, ADCY9, HSP90B1, SENP7, OSGEP, BMF, MTARC2, NUB1, DZANK1, CSNK1D, DTX1, BTBD7, MANBAL, BAP1, TBC1D22A, KLHL5, TIAL1, SLC41A1, SLIRP, RAI1, ALDH1A2, AJUBA, MCM2, TRIM27, C7, ABCC6, NEURL1, DSCAM, ZNF106, TSPAN9, TESK2, SCRN1, ZSCAN22, CDKL4, SLC35H1, DDX20, SEPSECS, TMEM263, ARIH2, ELOC, WDR77, TBCCD1, EMC7, COL26A1, POLI, RTF1, WDR12, CTNND1, ORMDL3, CHMP4C, ADGRA3, MYCT1, AIMP2, MRPL9, IFNGR1, LGMN, MTDH, ZNF462, SLC38A12, TEAD4, PAFAH1B1, CLIC1, ZNF793, FAM81A, APP, SCYL3, CLSTN1, PGM2, NUDCD2, FAM234B, SLC27A4, PCF11, PSMB5, BCAP29, DAB2IP, NAPG, LRRC40, PKD2L2, CHD5, WDR91, ZNF585A, BYSL, NR5A1, UBP1, BZW1, PCYT2, ZNF544, DENND2B, BICD2, AK2, ZSCAN20, SLC44A3, ASB9, NIPAL2, GAS2L3, UBAP2, KCND1, ARMH2, NF1, PRDX1, KLHL23, RAD52, FBXO10, PPP1R7, QSOX1, HDAC1, ZNF521, FHL1, C18orf32, CKAP2L, PTPN5, PHF13, DIPK2A, YPEL3, TREML2, CDC6, LAPTM4B, ARHGAP24, NHSL1, ATOSB, LOXL2, MTMR1, SCG5, NCK2, SDF4, VASP, LINGO1, TACC1, PLEKHM2, CD86, HYDIN, KPNB1, MVB12A, NDEL1, HYKK, DDX41, BTN1A1, SUN1, LATS1, ROS1, MID1, C1GALT1, MTR, ZNF395, SLC29A1, KIF17, HK1, POLA1, TXN2, PPM1E, ELK3, CA11, CPLX3, CPN1, TBCE, ACLY, DRG2, SHISA5, GCLM, ABHD18, IMPA2, NCOA4, RCN2, FBXO9, SRPK1, CD151, RSBN1, GNA12, ZFP1, CDHR1, XPO5, ZSWIM5, AK1, EPHX3, XPC, FKBP9, TUFT1, VPS28, SLC52A3, COA8, BTG2, WNT11, SESN2, NPEPL1, CCDC47, CNN2, CNIH1, KCTD20, OGDH, CNDP1, GLS2, KLHL24, DCUN1D1, ABCA12, PLXNC1, ASB15, KGD4, CATSPERG, ZFYVE9, PDGFRB, SDSL, VCP, ELMOD1, SEPTIN4, VPS37B, ACVR1B, SPATS1, ETV5, RAB8A, DIABLO, AIG1, QSER1, RTN4, HSPB8, TRPM2, TMEM62, RABEP1, BEND6, CCDC174, TMED4, ALDH5A1, TBC1D10B, ZNF410, PRCC, RND2, ZMYND11, MAMDC2, SMCHD1, TKFC, HIP1, PPID, CLN6, NHERF1, ASTN2, SPAST, THRA, CACNA1D, EBNA1BP2, AKT1, SECISBP2L, PCTP, DDB2, RNF34, HSPBP1, AFAP1, MYH7B, PPIL6, VARS2, MMP12, CAMSAP2, LSM1, CNOT2, PARP3, GDF11, CPNE3, FAM78A, AK8, BMPR2, CIMAP1A, TRPM4, HSPA13, DNAJA3, ANGPTL4, MZF1, ST3GAL1, CYTH1, FBN1, IKZF4, ART3, OLFM1, DHX33, KPNA4, ZBTB46, ACTN2, METTL22, SEL1L, SRL, CS, HLF, STAB2, NENF, TUBA4A, ENO4, SQLE, NOL6, IFT122, CNST, PTGIS, CSTF3, GLCCI1, CCDC66, PGS1, TMCC2, FLOT2, FHL5, IRAK1, GINS4, FADS6, RBSN, CRYL1, TMBIM1, MYO6, TOR1A, PGBD5, CPXM2, ZFHX3, ADGRB2, RRM2B, KLB, SEMA4B, DDX6, SLC39A3, TBC1D8B, BMAL1, RALA, CCDC13, ATP5F1A, CPT1A, EFS, BUD31, EDRF1, MAPK3, BICRAL, RNF115, TRIOBP, UNK, PXYLP1, SLC30A4, SLC25A30, PFKFB4, MDK, TGFB2, NOLC1, DCAF5, ZIM2, UBE2U, TXNIP, SERPINH1, ALDH3A2, RFWD3, IKBKG, ARK2N, RBM8A, PSMC5, ASTE1, STS, MGAT4B, NOC2L, POLDIP3, CBLB, PKLR, GPATCH11, CDCP2, SLK, SLC4A7, ST8SIA2, PEX11B, BCL11A, GPM6B, SNX17, GORASP1, PXMP4, SLF2, HCCS, INTS15, MB, CTNNAL1, WWP1, FOXF1, PDGFRA, TFB1M, CNP, RWDD2B, KMT5A, STAC2, CENPN, CENPQ, TSPAN14, ANKRD42, CCNYL1, STEAP4, AKAP9, DDX39A, SNTB1, BSDC1, GIN1, CACNA2D1, IGFBP4, EIF4G2, ACTL8, RBM47, ENTREP1, ATP6V0D1, UTP20, CENPM, CEP162, UQCRC1, LAMP1, CYRIB, YY1, ING5, E2F7, PPP2R5C, CORO2A, PRKCZ, MAML3, PLCE1, TRAPPC9, STAT6, AGAP1, SCD5, SIKE1, BOK, CENPH, NOB1, NAGS, CANX, FAM114A1, JCAD, TMEM222, OSCP1, ARB2A, NEU1, STARD5, PRUNE1, DERL1, ARAF, ST3GAL2, PDE4C, HSD11B2, JADE3, DGAT2, SYCE1, SAP130, SMAD3, TTC29, DNAJA2, DHRS3, MLLT1, IGSF22, SPAG7, B2M, DPY19L2, SUGP1, BUB3, ARID3B, MFAP4, CDK9, ATP6V0A4, DCPS, HPF1, LINS1, GNA13, FBXO28, PRPF3, ZNF529, OSTM1, UST, SLX4IP, VPS35L, PUM2, APH1A, ACAA1, MEAF6, BRPF1, EHMT1, COPS3, HUNK, AGBL3, GTF2E1, STOML1, CGRRF1, RUNDC1, TRIM38, PLB1, ATXN7L1, TSPAN33, ABCC9, RASGRF2, SCD, SLC2A4RG, PI4KB, RIT1, POLE3, UBXN8, ARMC1, MYL12B, ATP9A, SLC19A1, DTWD1, WDR1, CUL1, LAMB1, SH3GLB1, ZC3H7A, ALDH1A3, GLOD4, FHOD3, CCNE2, BAG2, PSAP, PLK1, CYB5B, MANEA, TOX2, ZNF784, NPR2, PCBP4, TMEM63B, SIRT5, WIPI2, AKAP4, ITPK1, CCP110, PRR14, DENND6B, PARP11, ANKRD7, DNAJC3, CUBN, FSCN3, PSMD12, PIK3CD, SLC34A2, RCN1, LYSET, SLC34A1, CTH, PCIF1, CHCHD2, EVC2, TCP11L2, ATXN10, LSG1, EMP2, CAPN5, ICAM2, LIN37, BIRC5, SLC31A2, MTMR12, DCUN1D4, CIMIP7, EXOC3, ZNF473, NYAP1, SLC38A3, KLHL15, PSPH, PCNX3, DUS2, RPS6KA4, CEP89, TMEM26, PIAS3, WDR36, PRPSAP1, EMSY, OGFOD1, PTCD2, CA12, DBNL, ACAT1, NAV3, CSRP1, TAB3, ARMC3, SLC26A11, POLR1G, SLC25A41, HIRA, ARFIP1, ERMP1, AZI2, EFCAB7, SDCBP2, RAP1GDS1, CMTM3, WDR55, TGIF2, C6orf62, CDK10, PNPLA8, TMUB2, DYNC2LI1, DCTN1, NAB1, NR4A1, LDLR, ZNF75D, NLRP6, GCN1, EFR3A, UBE2H, JAM2, ZNF277, PDK1, CMSS1, TIMM44, ARF4, FSD2, NOSIP, TMEM130, EVC, PTDSS2, CRTC3, RP2, TF, AADACL3, RNASEH2B, ATRN, EHD1, PIGA, LAMA2, GSPT1, P2RX1, ABHD11, OGT, M1AP, MEST, RAB24, SFR1, SNX33, RAB40C, MGLL, NHSL3, L2HGDH, RAB4A, NCAPH2, COMMD1, ATPSCKMT, U2AF2, TOM1L2, TLK2, GIGYF1, CSNK1G3, SLC23A2, EPB41L3, TCF23, RTKN2, RINT1, ACTR1B, UTP15, LDAF1, PLEKHO2, LEPROT, FCHSD2, UPK1B, TFAM, CTNNBL1, C1orf56, TOMM70, VMA22, C22orf23, ANKRD12, TESK1, NUP42, RAP1A, UCK2, TBC1D2B, ASZ1, ANLN, TSR3, RARRES2, SLC71A1, KIAA2013, GNAI2, CRAT, MMRN2, NPC1, RGMB, ATXN7, ZC3H7B, SMG7, MAPK7, TNFSF4, COPB2, DDX18, FAM169A, CLTC, PDIA4, GSTZ1, ZFYVE19, L3MBTL2, KCNJ5, UNC119B, KANSL2, SEC14L1, ABITRAM, TMEM109, KBTBD8, TRADD, ARHGEF4, NR2F2, COLGALT1, DNAJC17, CAV1, XPO6, SLC25A15, CD6, ZNF142, GNAI3, STC2, CD83, GUCY2C, USP13, PDZD2, CPEB3, TUBB6, PHACTR4, EXOSC9, CPNE8, SEMA3C, LUC7L, PATL1, KIF5C, SAT2, NFATC3, KLF3, MCIDAS, FOXRED2, PTP4A2, MADCAM1, ERCC6, PRDX2, DENND3, PPP1R9B, IDH2, TESMIN, TIMP3, IL1R1, SLC35B2, N4BP1, SLC6A4, NAB2, STAP1, GPATCH3, PMPCA, CUL4A, TBC1D30, DHX8, PPP1R14D, WFDC11, ACTG1, CYP19A1, ZDHHC24, CDK17, DHCR24, ARL6, SRA1, SSBP3, GRK4, POLK, LONRF1, CRBN, EIF4E3, PPARD, SOCS2, GTF2F2, TFCP2, THY1, LRRC9, MBNL2, UNC5CL, HMMR, HPS4, ZBTB11, CCNY, TECPR1, SENP2, UBL7, RRP15, SPOCD1, LPIN2, TBX2, ATF6, PHF21A, ZNF774, LRP5, TFR2, RNF122, TIMP4, TNNT2, FBXW7, SDR42E1, DDX17, TENT4A, LRAT, NSRP1, ETV1, PRG4, RHBDD2, RIOK3, CDKN1B, LMBR1L, ZNF184, TAF8, CDON, EPC1, CPLANE2, PIH1D1, TMEM234, ENTPD6, SMU1, DDAH1, CLCN2, L3MBTL4, TTLL9, SPEN, MICAL2, STARD4, ARFGEF2, MRM1, MSH3, OTUD6B, GLYR1, POLR2M, MSTO1, SNRPB2, UBR3, DPT, TXNRD3, CDC14B, PHF10, TTYH2, GATM, CLCN6, NUDT17, TMEM185A, DDRGK1, STIP1, BARX2, RPA3, ABCA13, COPS4, NOC4L, GRK6, LIX1L, SNX9, SDHA, PPP1R13B, TCEA2, PATZ1, SLC16A2, RBPMS2, SH3BP2, PAAF1, ILF3, TMEM101, MARVELD2, ZYG11B, SKAP2, FTO, PLK2, FBP1, OSR1, MLXIPL, HVCN1, EHD2, ATP8A2, TOE1, TMEM115, RAD1, NECTIN4, LAGE3, LMAN1, CALU, GBA2, TP53INP1, IGSF3, ADGRL1, POMGNT1, LYSMD1, KCNK18, DENND4C, KCNK5, SEC61A1, PPP1R18, LAPTM5, HRAS, SNX27, TCP11, PRPS2, CCNJ, CSNK1E, STC1, DUSP4, MROH6, TFPT, FAM180A, LY6G6C, SRP72, PROKR1, UACA, ATRX, SIGMAR1, PPME1, SLC44A2, PACS1, DUSP16, STK16, KCTD9, ATG2A, RRP12, IRF3, C1orf21, LSM4, TBXT, THAP7, ADORA2A, MYO1A, GRAMD2B, N4BP3, DNM1L, SYT4, PCYT1A, HACE1, PLEKHO1, ZNF366, SEPTIN7, MAP3K7, TYK2, EPS15, FAIM2, SPOUT1, MASP1, RCL1, PPP1CB, MVD, AFF2, SLC25A25, TSG101, PDCD11, SDK2, PPM1H, SFI1, C3orf62, TTC14, SRD5A3, KHDRBS3, NT5C, PPP1R12C, SPESP1, ERBB2, NIPA2, CEP290, PICALM, SLC22A23, EIF3J, ZNF18, TMEM38A, MAPK1, LZIC, CCN1, PDCD10, FUNDC2, ALKBH4, SLCO2B1, LYAR, FOSB, SLC2A8, ARAP1, SLC9A4, MPZL1, PYGB, MYCL, FSTL1, SASH1, BRDT, SRF, NIBAN1, PPP2R2D, SLC39A11, FLNB, TLN1, LMBR1, ZCCHC4, TMEM242, RGL3, VAPA, GPBP1, CDC42BPB, TMEM129, EFNB1, CCAR2, RRP7A, TBC1D9B, CPXM1, FUOM, FHIP2A, GPN2, RRAD, NAGPA, ACE, RNF144B, WSB1, ZNF646, NR1D2, RNF216, ID3, GTF2H5, AGTPBP1, BCAM, ZC3HC1, EPHA4, CDK14, MBOAT1, DIMT1, TMEM63A, SLC10A6, CHMP7, LGR6, HDAC5, PADI2, JADE2, BLTP3B, TM9SF3, OXR1, DIS3L, FAM117A, TGIF2-RAB5IF, SUPT5H, ICE2, CAPN7, GLT8D2, WDR62, LRRC14, VSIR, UBAC1, SLC47A1, TXNDC5, CSAD, POLR1F, KRABD3, CRY2, PFKFB3, PPM1F, MAPKAPK3, UQCC2, PSEN1, CCDC90B, EPC2, UBE2D3, BST1, GAK, EPB41L1, TRIT1, INTS6L, ADI1, CTDSP2, TIMP2, LUZP1, CCNA1, EIF1AX, SMURF2, ADGRD1, TOMM20, ARMH3, MTHFSD, ZNF438, CDH24, FGFR1OP2, CORO1C, HSD17B12, TRIM62, RGCC, SFRP5, AKNA, CDC42EP1, HM13, INTS6, FBXW11, CBX7, CYTH3, EML1, ACTL6A, KIF20A, TMEM143, C2orf68, ORAI1, PRR14L, HECA, BCR, EP400, PPA1, AQP8, JADE1, KIF14, SLC8A2, CEP57, RIPK1, SAE1, CMIP, NRCAM, CLIP1, ARF1, RFC2, UNC5B, PCNT, ANK3, GDAP1L1, TRAPPC12, CLCN7, IGSF11, MACO1, ZNF527, TNFRSF1A, SLC38A2, CYP21A2, TRMT112, KCNAB2, CHDH, SCARB2, TAX1BP3, BNIP3L, MOGS, SBDS, EPS15L1, OCRL, SLC44A5, PACS2, ZNF502, MKRN1, MON1A, CREG1, SDR39U1, SEC22C, SRP54, SNAI1, ACVR2A, CCNG1, VAMP7, KRT35, COL6A6, EGFLAM, CDC25A, NUP50, OTUD3, PSD, POLR2D, VPS26A, NUS1, SYNPO2, DAP3, TBC1D20, CFAP77, RUBCN, GYG1, SERPINB8, HAPLN3, TXNL1, PKN1, TMUB1, RASL11B, RAB3B, MBLAC2, MTTP, PLCD1, MRPS30, HAGHL, DLL1, FOXJ3, LGALS8, ZNF205, FADS2, XKR8, KATNAL1, GUF1, MBD6, SAV1, SGK2, LRRC34, DPAGT1, ANGPT4, SSX2IP, ARMC7, PSMD13, ALKBH1, ADGRL2, IFI35, CA5A, MAN1C1, STK38L, MKS1, SLC35F6, CTDSPL2, KLF6, MYD88, PRMT2IP, FAM117B, COL6A1, PLD3, IFITM5, LACTB, STOM, SLC39A8, CDCP1, TTC4, SNX13, SNAP29, CCDC70, NOL8, CDS2, VPS50, NAT14, WAC, EMC10, FBXL7, YIPF1, NFYA, FETUB, IFRD2, CCDC127, MRPS18A, RCC1, ATPAF1, NR2C1, PAFAH2, MYBL1, B3GAT3, TMEM184B, WIPF3, CANT1, ADGRG1, CASP9, IFFO1, CD34, RNF17, AP1S2, RPRD1B, SGK1, PPP1CA, HOOK2, TMF1, TMCC1, ANAPC7, COMT, PIF1, CCNK, HMCES, RAP2C, SGCG, CYFIP2, FMOD, ME2, ACOT9, MRO, SYAP1, PLAGL2, HIF1AN, RPS6KA2, NR0B1, KLHL3, FBXO42, SPHK1, APEX1, ZNF629, NUF2, SLC68A1, LDLRAP1, DYRK4, TOP2B, TTK, FURIN, KLC4, DCAF15, AGK, AZIN1, ZNF510, STAG1, ADCY6, OTULINL, ANTKMT, KLHL18, DCK, MARCHF7, SLC25A4, ZNF879, EFCAB3, ZC3HAV1, LANCL1, TENT5C, TOR2A, GALNT2, EIF2B2, CD2BP2, NAT10, LUM, YPEL5, TRIM36, CYB5R3, JDP2, ADD1, SKIC3, ZNF362, MED31, ZNF84, MIER1, CILK1, RNF125, VPS26B, ZNF592, NAXD, ERCC1, PCMTD2, NDC1, UBL4A, ATF7IP, PIP4K2B, ABCF3, BRCA1, ZSWIM8, RPL7L1, TMA16, GTF3A, SLC36A1, OTOA, HPS5, GDE1, ATG4B, MMAB, RBM42, PAN3, SPECC1L, ZP1, CYP26B1, RDX, ARHGEF39, EXOSC5, CHD3, CNKSR3, BTBD3, ZSCAN18, PIGN, SPATA16, MCTP2, DENND5B, TSEN54, ATP6V0A1, THBS2, MIOS, ZNF304, PIK3CB, WSB2, BCL2L14, LCLAT1, SMG5, BFAR, NUMA1, UTP25, CCDC93, BRF1, TFIP11, LSP1, CDH23, ERLEC1, REX1BD, RAB2A, LYPLAL1, GLT1D1, CEP20, RBM44, SLC25A44, TBC1D2, GATAD2A, FGD5, ZNF792, SLC25A35, UBTD1, SDC4, UBA6, TIAM2, DESI2, ZNF436, KAT6B, C10orf120, CHRM3, DNAAF4, PRKAR1B, NDRG1, MAPKAPK2, TEKT1, CLCN5, MYSM1, CENPO, ITGAV, PIP4P1, NHS, ALKBH5, RPS20, TBC1D1, STX12, IFT88, DIS3L2, PLAAT5, SLC30A1, DNAJA4, ST6GALNAC4, MITF, PIP4K2A, PTPA, TDRP, ARHGAP39, CCDC6, CCDC180, HACD2, BCL7B, TLCD5, MASTL, HHEX, FLYWCH2, MRPL4, COPS7A, SMARCAD1, SREBF2, MCL1, GDI1, ZBTB40, ENTPD5, UBR7, ITGB1BP1, GRK5, EPHB3, ACAP3, CLK3, LRRC59, NDUFB2, KIN, DICER1, POLR3A, IL17RA, SLC25A39, MKI67, KIF9, CHID1, UBE2E1, SHC3, GSG1, GPAM, ST7, CARM1, DPY19L3, ARFGEF3, FEZ2, PFKL, PTPRU, THRAP3, GPRC5B, LGI2, LNP1, COL4A1, B9D1, LY6E, PDE7B, SUMF2, PTPMT1, ABCA4, PRUNE2, ARID3A, SRM, C9orf78, B4GALT1, DDX23, TMED1, BPIFA3, STK40, USP7, RBBP7, SAXO5, OSGIN2, MORN5, IQSEC2, PRKDC, RHCG, RFT1, INSR, CRTAP, CHD4, DGCR2, AKT2, DAZAP2, BBS10, POU2AF2, SUSD6, SUSD4, PALM2AKAP2, ST6GAL2, ITGA3, IGFBP5, LANCL2, TNKS, ZNF655, VPS13D, TUBGCP4, TUT7, AP4M1, SBF2, DDX19A, DLST, NID1, EFL1, APMAP, WDR83, WIZ, PCID2, VEGFA, KNTC1, CLCN4, MTNAP1, NUP43, CLK1, ITGB2, PRKACB, DLG1, BCL2L1, ASCC1, GPAA1, NPAS2, FAM222B, TCEANC2, CALM1, PDIA3, MED21, CALCOCO1, ECEL1, CXXC5, FGFR2, WBP1L, CLSTN2, HMGXB3, PLA2G4E, UQCC4, SCN1B, APPBP2, ENTR1, TMEM184A, NEB, EXOSC1, PLA2G4D, PARS2, KHDC4, CRELD2, OSBP, RAI14, SND1, RMDN3, RECQL4, ALKBH8, SURF2, CTCFL, AKAP11, NFKBIE, STEEP1, PRSS16, UBA2, USP9X, STK24, EEIG2, GET3, TMEM267, AEN, CLEC7A, ANKRD40, FNTA, WFIKKN2, DTL, ELOA, KIAA0319L, PRKCI, CFDP1, XRCC6, SORL1, PRRX1, MAP3K3, LSM14A, STX4, PSMA3, FABP3, PSD4
Column: 41598_2017_10164_MOESM3_ESM.xlsx-S2_1_Predicted_targets-TESTIS-specific_miRNAs
Caption: and the complete results of the enrichment analysis are given as supplementary information (Tables **S2.1**)  Supplementary Tables 2

Genes (293): ETV5, BICD2, STS, GCDH, ZC3H7A, PUDP, STK24, NHSL1, KIF20A, TFIP11, BMAL1, WDR55, GRAMD2B, TSPAN14, SPOUT1, HSF2BP, SFRP5, CACNA2D1, FYRD1, HUNK, SLC2A8, MYBL1, ANKRD16, ARFGEF2, HIRA, LSM1, SLC9A4, STK16, HPS4, SPSB1, UBL4A, PRPS2, MZF1, HRAS, FKBP15, DLL1, ZNF792, TOR2A, ZNF438, DIABLO, ZNF425, GRK5, CDCP2, SYT13, CASP3, LMX1A, DERL2, RCN1, HM13, RAB12, GNA12, RCL1, SQLE, BARHL2, PDHX, HMCES, WWP1, SSX2IP, CNDP1, RPRD1B, TAB3, GSPT1, PCMTD2, ARMH2, ARMC9, RRP12, MLXIP, PPM1F, NMNAT2, PLK2, LMAN2, FAM117A, GNAI3, RAB3D, PRKCSH, PIP4K2A, HIP1R, SACM1L, CHDH, NUP133, DAZAP2, PATL1, NAGS, ACE, SKIC3, NOL8, FAM114A1, BBS4, SAT2, SYDE1, MYO6, MYT1, EVC2, SLC36A1, FBXL7, RASGRF2, THAP7, USH1G, NR4A2, WDR83, TP53INP1, LSM4, OSR1, EIF4A1, ENO4, DIS3L, MGAT4B, SLC9A8, OTUD3, TOR1A, ROS1, MRPL32, CCN1, ZBTB40, EPHB3, ARHGAP39, PLD3, SFI1, COX6A1, PARS2, DAP3, STK25, GNB2, TMEM132B, BAG2, SEMA4C, PIWIL1, LRP5, POU2AF2, VPS37B, PCYT2, PKNOX1, ITGA3, CUL1, ZNF473, ANK2, PRKDC, PGS1, ELOVL2, SALL4, GMPPA, EDRF1, CHID1, AK2, SPEN, KCTD20, ATF6, CPN1, HSDL1, WSB2, UBTD2, ATXN10, BIRC2, COL6A1, TENT4A, SKAP2, CENPM, UBE3C, DNM1L, SLC5A10, ZDHHC24, ANGPTL4, ARF4, UBP1, SEC22C, ATPAF1, SESN2, LONP2, PHF13, SRD5A3, EMC1, SLC44A2, TNFAIP3, BTBD7, CRELD2, DNAJC3, ANGPT4, RMND5A, IDH2, ST3GAL1, JDP2, EML1, C22orf23, LYSMD1, FBXO25, SPAG4, C1orf56, COL26A1, POLR2M, STAB2, TRIOBP, TOX2, CCDC88B, AP4M1, DNAJC10, ESYT2, ASCC1, TMEM63B, TBC1D10B, GPN2, EVC, SLC25A39, DNAJC17, TCEA2, RAD52, DCUN1D4, PRCC, KIN, MRAS, LAPTM4B, C6orf62, SNTB1, PPP2CA, VPS26B, ALDH3A2, MED31, RASL11B, IFFO1, LYAR, STAT6, SSBP2, SLC25A44, TMED4, TMEM234, LAMP1, NPC1, CHD3, CA5A, SDF4, CLSTN1, HYDIN, TESK2, ADGRD1, PTGIS, DYRK4, PHF10, ITGB2, DEDD, ABCC9, LRRC34, GDAP1L1, ABCF3, RBBP7, DRG2, SPATA16, CCDC66, MAVS, TBC1D20, SOCS2, MTARC2, FAM78A, TBC1D9B, YARS1, SCYL3, BSDC1, RAB4A, SLC30A4, DNAL4, PLXNA1, TMEM190, SLC4A7, HSPB8, SUSD4, CHTF18, CAMSAP2, TMEM43, SPATA21, NEU1, BOK, ZYG11B, UBE2L6, DHCR24, VPS50, TBXT, TFAM, COA8, RAB24, DHX33, BFAR, RRAD, NPAS2, CSF2RB, PRG4, PROKR1, PIK3CD, MRPL17, TMED1, NR4A1, SGCG, DNAJA3, TBCE, MAP4K1, LONRF1
Column: 41598_2017_10164_MOESM3_ESM.xlsx-S2_1_Predicted_targets-OVARY-specific_miRNAs
Caption: and the complete results of the enrichment analysis are given as supplementary information (Tables **S2.1**)  Supplementary Tables 2

Genes (1155): MPDZ, PER1, MFAP5, SESN2, TIMM8A, TMUB2, SCD, SEL1L, ARID1A, STAG1, STN1, ITPK1, EXTL2, WDR83, CYTIP, SAMHD1, NR1D2, YY1, TM9SF3, PAQR3, UBE2H, MKRN1, UBE2L6, TIA1, TMEM127, OSBP, STAG3, STK24, MPP7, DPH2, TRPM7, RPS6KB1, SLCO3A1, CRTAP, ZC3H4, LONRF1, MARF1, CTSK, IFFO1, CYBC1, BAZ2B, PFAS, SPRYD4, DIABLO, AKAP10, IFRD2, BICD2, CDK16, EFR3B, DPYSL5, SLX4IP, DGKH, PABIR2, MEF2A, CYB561D1, SGPP1, CSMD1, FGFR1, POLE3, POGLUT1, MLXIPL, SMAD3, SOS2, EIF4ENIF1, NDUFS2, KCTD10, AJUBA, EFCAB3, SPESP1, NOAZFP, PSPC1, IFTAP, FABP3, UBE3A, RAB3GAP2, SLC37A3, RAB35, FAM171A1, SMG6, VPS4B, DERL1, DHX35, NOM1, CCDC93, ESYT1, ELOA, TXNDC12, ZNF646, JADE1, SPATA6, PIK3C3, SEMA3C, DLG1, DLST, SDR39U1, DDX19A, LRRFIP2, GAK, BUB3, ZNF649, VPS39, SAP130, JCAD, RRM2B, SUSD6, DDX23, NRP1, COBLL1, DCUN1D5, IBTK, POLR3A, ARL2, MAPK9, ABHD17B, NAV3, GDF11, BTBD10, CCDC178, CDK17, JDP2, MTCL2, ZDHHC7, TRIM2, CDK10, CLCN7, NUDT5, ARHGAP20, PPP1R16B, SLC27A6, SPMIP7, ACSBG2, TRIM33, ZFP36, NME9, CHTF18, SLC39A10, RNF115, ATF3, COPS7A, EPS15L1, LRAT, IPCEF1, GRK6, HIRA, MIS18A, EPHA10, DDX50, NDC1, IST1, NAT10, SPECC1L, CNOT2, NFATC3, TOMM70, NF2, XPO5, BRF2, DERL2, UBXN2B, ARAP1, PTGS2, ACTG1, MAPK11, TRAPPC11, ORAI1, PPARD, AGFG2, CNTN3, RBSN, ZIM2, SLC38A9, UBE2D3, CKS2, SYNC, EDRF1, FGD5, SSBP3, AMPH, PRIMPOL, JMJD6, TRAPPC9, DNAL1, MANF, USP4, NOC2L, PIK3CD, RHPN2, RASSF8, ATRN, PCGF3, LSM1, HSD11B2, DKK3, KDM2A, SLC31A2, FOCAD, EHF, ALDH1A3, BICC1, KLHDC2, LMX1A, LAPTM4B, DNAJC13, GUSB, HOXA3, PSMD14, CAPN5, CENPL, ARAF, AP1AR, PLAAT5, MED21, EFS, LRIG2, ITFG1, CAT, ZNF496, COMT, GFUS, WWTR1, ZNF517, AEN, RER1, GALNTL5, RHEBL1, NOD1, TGFBR1, MORC3, SPPL3, RAD51D, SLC30A6, CELSR3, TESMIN, SYAP1, TWF1, FSD2, TIMP2, ARID5A, C6orf62, NSF, ACSF3, NIPSNAP2, SLC25A35, ELF2, EEIG1, ARHGEF3, ATXN7, ANK3, SLC26A11, STARD13, NETO2, INIP, NOB1, COL4A1, DCP1A, ETV1, CHMP4B, ANTKMT, OAF, VWA8, ST8SIA2, PTPN13, KLHL23, PPP1R13B, EIF1AX, CISD2, ELL2, INTS2, POGK, TNKS, EIF5, CDCP2, USP3, CANT1, KPNA4, FBXW11, SLC9A4, MBOAT1, ABCD4, BZW1, ADIPOR1, WDR77, UBR1, CCDC22, HACD3, SIRT5, NOD2, GATAD2A, ERBIN, H6PD, PGBDF, TCEA2, PKP1, UNC119B, DCTN1, UBA2, ABCE1, CAMSAP2, GNA14, SHC4, RLBP1, COMMD10, SLU7, BST1, ALG11, RAB3D, NNT, RRM2, ME1, ADIPOR2, ZNF621, CLCN4, ST6GAL2, ARHGEF4, FARSA, YPEL5, PEX26, MBNL1, GRK4, XYLT2, GOLT1B, CASP9, JCHAIN, NUP50, ST3GAL2, SEC24A, DCLK2, USP10, ZNF792, UBA3, STAB2, RBBP7, HIPK3, GPC4, BROX, FANCA, FOXJ3, SH3BGRL, FER1L6, YBEY, SHOC2, CDKN1B, ZNF212, DSTN, RAB8B, PALM2AKAP2, USP9X, PDHX, CKAP2L, TOR2A, HBS1L, BRPF1, HGS, APOA5, RIGI, TATDN1, DZANK1, AFAP1, CACNA2D1, ARK2N, SLC2A8, MCL1, FNIP1, CEP20, MFSD1, CLTB, ART4, NUF2, MYO5A, CHD5, OPN3, PPM1H, FAM180A, FKBP5, TGDS, CENPO, ITGB1BP1, TTC4, KIF13A, CYTH3, RUBCN, LSG1, EPHB3, RNF17, KIF6, ANKRD16, RNPEP, SMARCA5, OTUD6B, SORL1, NFYB, OTX2, ANO5, DMXL1, NGLY1, LRRC34, LCLAT1, GLS2, DGCR2, FAM3D, MTUS2, ARID5B, PUDP, PBDC1, TNFAIP1, AIMP2, RABGEF1, PRKAR1A, GIPC2, ACVR1B, TENT5A, SLC39A3, FRMD6, JMY, OTUD4, SERPINI1, AADACL3, ZNF425, OSBPL8, NANP, NCAPH2, UBE2D2, FBXO44, TCF23, INPP1, NHERF1, DDX20, C18orf32, ARMC10, CLN6, TREML2, PON2, TAF12, LMBR1, CEP290, DDX3X, TMED5, HTATSF1, CCNJL, CXXC5, RNF32, SDCBP2, DOP1A, PEX12, TMF1, DNAJC3, HDAC7, BMAL1, SAE1, HIF1AN, SCN4A, ZNF366, SPATA16, RBM8A, HEY1, RRP12, RBBP4, NEDD1, L3MBTL2, NAGK, AIFM1, PLPP2, BAMBI, ECHS1, GSG1, TEKT1, CTNNAL1, CEP170, WARS2, HACD2, DSG2, BMERB1, UNC79, WDR47, CCNL1, NSUN4, PDAP1, CDS2, ANKRD10, WDR17, DENND2B, C11orf58, AKAP4, SEMA3D, EXOSC5, AMOT, PRKACB, PPIL6, NAB2, ANO4, ASCC1, ALDH5A1, NR4A3, TIMP4, CAV2, CPNE1, WRN, PRKAA1, FARP1, DHX8, AP1G1, PPM1K, TAF8, KLHL15, HCCS, MVD, FLT4, MYL9, TXNL4B, DSN1, PLSCR4, TMEM225, SORD, EXTL3, PIGB, SRFBP1, XG, ART3, LGI2, ITM2B, KGD4, LSR, PHF13, RPRD1B, UMAD1, TSPAN14, UQCC2, DIS3L2, WDR62, OGFOD1, MGME1, ZFHX2, ADSL, RIMS1, MSI2, NHSL3, RANBP9, RAB27A, DMAC2, PHF21A, NPNT, RALGAPA1, HUNK, DPY19L4, FRS2, PIGA, PRPSAP1, CDHR1, MRPL17, FIBP, SLC9A2, SLC25A36, TECPR2, CASP3, ZNF396, SAT2, LMO2, ALKBH5, HACD4, DGCR8, MYCT1, DNER, MAML2, ANKRD37, SMYD1, SPIRE2, LMBRD2, CCDC66, PIK3CB, VPS26A, SLC25A4, ZMYND11, ZSCAN20, SLC24A2, HSD11B1, STK39, IGFBP4, PPP1R12C, FHOD3, FBN2, GLIS1, GNB2, SHLD1, SECISBP2L, NCDN, MAPK1, ZEB1, CA12, RBPJ, FDXR, AKNA, CGREF1, TERF1, ACSL3, EPHX3, CMTM3, TP53INP1, PPP2CA, NCF2, P2RX1, SACM1L, PLAGL2, THOC1, GPAM, KLF3, SKOR1, PKN3, ACTC1, RBPMS2, DCTD, EPC1, UBL3, ELF1, GEMIN2, SRL, STEAP4, ATF7IP, ZNF454, SRF, DYRK1A, PLEKHS1, BLTP3B, PLEKHG1, NCAPH, NUP43, MFAP3, RANGRF, TRPC6, RIPK1, AACS, GNL2, SNX17, GNPAT, SGK1, NEK7, FAM13B, KLF5, DRAP1, IPO9, PTN, EPB41, EBNA1BP2, LZIC, PTDSS2, UTRN, FADS6, AFF2, RBM24, CUL4A, SLC35C1, SCG5, PIGF, RHOD, CHMP7, PDE4C, SPR, MRPS27, VAPA, TOMM20, STAG2, FKBP15, NAT9, ATF6, BRINP1, PGAP6, YIPF3, ZNF597, LAMP1, CBFA2T2, ATF2, RAB3B, AURKA, CYFIP2, MTRF1L, RSBN1, TFIP11, DPY30, RGMB, ENPP1, GALT, RNF170, ELMO1, SLC36A3, HVCN1, NMRK1, PHC2, MRPS18A, MAP3K13, CLCN5, VPS26B, PLAA, MST1, UNC45B, WDR36, RND2, IMMT, HSD17B12, ZBTB25, TBCB, GSPT1, BMF, BYSL, PCDH17, SMAD7, RNF180, CTSA, PRKX, DPYSL4, BNC2, RASSF3, SLC40A1, TENT4A, MND1, MRTFB, TBC1D22A, IDH2, TRMT10B, LMBR1L, AASS, CNNM2, MEGF8, ADCY5, PACC1, FBN1, PLEKHO1, MDH2, ATRX, SMIM23, FNTA, RTCB, ZSWIM8, EP300, ARHGEF39, ENTPD6, NGRN, MYT1L, GNL3L, SUSD1, RAVER2, AZI2, TMX3, RTCA, MAPK14, WT1, MEAF6, TECPR1, DAGLB, UBLCP1, DNAJB2, KIF21A, RWDD4, EIF4G2, TEAD4, PDCL3, DDX18, RRP15, MAML1, CGRRF1, NDRG1, CRELD1, DSCAML1, BCL7B, TBC1D32, TMC7, KBTBD2, ABT1, GRAMD2B, CASP7, CHODL, NMT1, SH3GLB1, SLC35B2, PARS2, TMEM192, PLXNA1, GBGT1, ZBTB40, PPP2R1A, PGBD5, MSL2, SLC44A5, PPP1R14D, ZPLD1, RNF38, KIF24, GTF2A1, FST, SLC23A2, ACAD11, CCNH, PRRG1, MCEE, SNX25, ARL14EP, ZBTB11, MMAB, TBC1D31, AK2, TFCP2, PSMD11, RASSF2, LOXL3, KCNK18, LUC7L, ZNF304, MAP3K7, PIWIL4, B4GALT7, ZSCAN18, PTPDC1, ZNF529, BGN, ZNF502, RAB40C, SOS1, TEX2, MACO1, TKTL1, PPP4R1, RNF216, ZNF189, IFT54, VPS13D, LIPG, TACC1, ZNF365, BCAR3, PRC1, ASF1A, MYOM1, COMMD8, WDR55, STX4, STAT1, GLCCI1, MPND, ANP32E, SLC25A25, SUSD4, RNF144B, ABCD1, RBFOX1, SPOPL, EP400, TMCO4, LMTK2, SANBR, USP45, RPL5, TIMM10, LINS1, UACA, DUS2, BRMS1L, MYO6, C17orf75, FAM81A, ALDH1A2, ASTE1, FAM117B, DNAL4, ZSWIM5, RASGRF2, RIMS2, FAM163A, CCDC180, ITPRID2, GKAP1, FGL2, SLC47A1, MEAK7, BSPRY, CBX7, NRK, AKAP11, CXorf38, TMEM50B, CENPH, USP47, C1QL2, MAP3K3, SEPTIN9, FCHSD2, ZER1, PRKACA, FKBP9, AGO4, ZNF774, ACAA1, ARIH2, DPY19L2, PRDX3, SNX13, LRIF1, ARF5, KCNJ3, KCTD19, MANBA, PIK3C2A, POLDIP3, FYRD1, PRMT3, EHD4, MTMR12, GPD1L, CSRNP1, YIPF5, MAD2L1, NEU1, RNF19B, BCL11A, PJA2, HM13, TSPAN9, CCDC171, AMOTL2, ALDH7A1, MATCAP2, ZNF688, GRK5, ZNF142, ZFYVE26, CHST10, SLC60A2, TRIO, IL17RA, TOE1, FBXO42, GNPDA2, KCNJ5, PDZD2, FHIP2A, SMC2, NCK2, FAM120B, TLN2, VPS50, NPC1L1, CACNA1B, RBM47, CLHC1, BDP1, GALNT14, PLEKHA1, SUV39H2, RASSF5, SLC16A7, NDUFS4, TTC1, ELP1, KIFBP, RUNX1T1, CHN2, ATP6V0E1, FBXW7, TPP2, AGPAT1, SLC39A6, NPFFR2, RCAN2, PIK3AP1, EBP, POMT2, SLC6A5, CSNK1G3, ARID1B, KAT14, TGIF1, PHF6, MED31, G3BP2, CA5B, KLHL18, GFRA1, FAM135A, FBXO39, CPEB3, AXL, ARFGEF2, ZYX, PRKAR1B, HEPHL1, ERI1, PNO1, NRCAM, TIMP3, LATS1, PARVB, QSER1, ITGAV, RFC1, GRAMD1B, MRPS16, ICAM1, EPC2, TFRC, TMEM143, PPP4R4, TRAPPC12, LSP1, ELOVL2, FBXO11, GAS2L3, ACACB, CHST11, ZMIZ2, STK16, USH1G, DDX17, NCAM1, EIF4A3, TGIF2, OXR1, PLEKHM2, PTPRE, CYP1B1, PPM1F, SALL4, FMNL1, PDE7B, ACOT9, LINGO1, TMCC1, CFDP1, CPE, PLEKHH1, LYSMD1, NHS, ZNF507, EHD1, LARP4, ADCY3, FRYL, INSR, ENY2, BSDC1, FAM78A, DYDC1, GOLGA5, COMMD4, DDX19B, HOGA1, UIMC1, CRTC3, TXLNA, MVB12A, DNAJC27, CENPI, FBXO25, PSAT1, POP1, SERTAD4, RPS20, BLTP1, ARL6IP1, KLHL42, PAFAH1B2, LIN37, NQO2, ATP2B4, NEGR1, ATPSCKMT, MAP1B, ATP6V0B, ZNF395, PAFAH1B1, RFX4, MBTPS2, MED4, SLC22A23, PLXNC1, GTF3C3, RANBP17, NF1, CASP8AP2, BAG3, SMG7, FOSL2, AKAP14, TMEM138, NAGS, SLC33A1, ADGRD1, QRFPR, ATXN7L1, PKN2, SDC2, RPS6KA4, ENTPD5, CDCA7L, TDRP, ZBTB2, NRN1L, C22orf23, FES, RAI1, ATRNL1, BMPR1B, WRNIP1, LZTS1, TRAP1, HSPBP1, TUBB6, POFUT1, HECW1, POLL, BTG2, EXOSC1, ZNF397, SLC27A4, PTPRU, RGL1, RASA1, DOCK11, ANKRD7, ADCY9, LYSET, DNAJC15, PIGN, BTG3, GATA6, SLC36A1, SC5D, KAT2B, ELMOD2, OTUD3, DBNDD2, RAB8A, RCOR3, UST, PCF11, CMSS1, PPP1R3F, CAPRIN1, SLC22A5, PON3, TESK2, C2orf68, SESN3, PRPF6, SPOUT1, ZCCHC2, TBC1D9B, EIF4E3, SLF2, KANSL2, VSIG1, GLYR1, ZNF385A, ANKRD29, ZNF473, KAT6A, LRRC9, C10orf120, MMGT1
Column: 41598_2017_10164_MOESM3_ESM.xlsx-S2_1_Predicted_targets-SPLEEN-specific_miRNAs
Caption: and the complete results of the enrichment analysis are given as supplementary information (Tables **S2.1**)  Supplementary Tables 2

Paper: PMC5569061
